Paper: PMC2970548
Source: Rummagene, which extracts columns of genes from supplementary tables. Genes are given as human symbols even where the study used another organism, and not in the table's order.

Column: pone.0013789.s006.xls-Sheet1-SYMBOL
Caption: experiments are shown in Fig. 3B: 420 up-regulated and 163 down-regulated genes were identified (**Table S4**)  List of the C/EBPδ target genes identified by expression profiling analysis.(0.06 MB XLS)  Click here for additional data file
Genes (489): EXOG RHOBTB3 SOD3 EDN2 ITM2C CDCA5 LAMA5 REC8 NAV1 GABRP TRIM22 IFITM1 ACTG2 DSG2 VSIR BEST1 MAFB JPT1 ATP5MK COX7A1 SERPINB4 VRK3 IL37 MX1 NT5DC2 ITPR1 KRT77 PLAC1 SPANXN5 PNPT1 EIF2AK4 SPINK7 EPHB6 MLPH IFI16 MSX1 DLL1 SPP1 TRAM2 TOP2A FASN MRPS24 MREG CLCA4 DENND4C TCEAL9 MUCL1 CENPF OCA2 NLRP10 CRABP2 SLC25A23 SGCE CCNB2 SCNN1A CD83 PSG2 SCD MT1A TMEM109 COL4A5 CLDN7 HLA-DPA1 ZNG1E EXPH5 COL11A1 BAIAP2L2 IGFBP7 CSRP2 MFGE8 THRAP3 PFKFB4 RRP15 P3H2 WDR19 BRSK1 GPR15LG L3HYPDH SRP19 SFXN1 CEP55 GDF15 CTSD E2F2 SYT11 JMJD4 DBP ZP4 SLC44A3 KLHDC8B CNOT1 SERPINA9 AIRE ZNF24 HYPK SGSM2 PLEKHA7 EVA1B TSPAN9 IRF1 GJC1 BAZ2B PMEL SCARB1 FAM110C PCYOX1 MYH9 ALCAM C8orf33 CKAP2L OLAH FA2H CAPNS2 PRB3 NDFIP2 IFITM3 FNBP4 NCAPG DAAM2 EML3 ITGB5 CAV1 NTRK1 FAM167A CPNE3 NDRG3 RALGPS1 SAMD9 LMTK3 PLCH2 TMEM184A TMEM117 DYNC1H1 SPIN4 BCL3 GAS6 SMAD3 ECM1 CYGB TNNI2 MMP15 PPIF GLRX ZNF337 PGGHG PIP4K2B ABCA1 PDRG1 KRT75 EVPL MINDY1 SOX10 TXNRD1 KIT PRB1 ATG7 MGP MUC1 TOMM5 KLK14 VCL SLC1A4 CYP4F12 CERCAM LPCAT4 IFI30 AACS NINJ1 CYP27A1 BUB1 EHBP1 ALPK1 PIK3IP1 TBC1D16 CATSPER2 MRPL50 COL7A1 RAPGEFL1 NCAPD2 NFIB HSPA6 USP2 SUN2 PKMYT1 SCGB2A2 INKA1 MICAL1 HTRA1 CCNA2 CAPN14 SLC38A1 HACL2 PLXNB2 SUSD6 PLD1 AARS2 ZNFX1 TBC1D14 SUGP2 CELSR2 TPM2 NPR2 GUSB CEP95 MRS2 SCEL SRRD PSORS1C2 TRIM8 GAL TAGLN KRT13 SCARB2 PLSCR3 PCLAF CRIP2 ADAMTSL4 RGCC GALNT5 SGSM1 XPO1 RNASE13 THBS2 IVNS1ABP FCRLA CRELD2 TPM1 CDC45 GPATCH2 ASPM LEPROT SACK1D CYBRD1 KRT10 FGFBP1 PTK6 BMP6 MARCHF6 LOX SLC39A10 TYR SH3GLB2 SKIC2 KIFC1 DDX10 MALL SALL4 TXNIP SEMA3F NCAPG2 SIX4 MAGT1 CERS5 SLC31A2 MACF1 LCE3A TNFRSF14 HK2 PLAT CTSK IGSF3 TRPV2 RRAS2 GCHFR NOTCH1 PSG6 CA9 STK36 JAM3 TROAP CYP3A5 MPP7 PDGFA ESYT1 EFEMP2 LAMA2 SLC27A1 PLXNB1 ALDH8A1 CCL22 HES1 S1PR5 CALHM5 ATP1A1 LMCD1 SLC16A12 SCNN1G PIMREG PURB PRB2 VILL KNTC1 PIM2 LCE3C BARX2 F2RL1 PLP1 MIX23 APOLD1 SLC44A2 IL1R2 MC1R CSF2 ESYT2 ADCY6 BTBD16 CAPN12 KRT4 IFITM2 RPL14 PLCG2 PLOD1 NHSL3 BLZF1 ARRDC4 ADCY3 CDR2L CLSTN2 COBLL1 SAMD9L LAMB2 COL16A1 MFSD11 ITPR3 SPINK5 N4BP2 TNS3 TYRP1 TYMS MXRA5 CEACAM1 KIF20A CLIP3 ARC PLAAT4 KRT86 SOX2 ELF3 SNCG C19orf47 TTK GSDMB NBEAL2 KCTD8 AEBP1 HCAR2 SLC2A3 RARRES1 GATC BIVM NISCH MAST3 PXYLP1 GCNT3 EMP3 CAT CFAP58 STING1 CSNK2A2 NIBAN2 MTAP DENND5A STAT2 MAL TUBB2B DDX51 SPARC SPON2 CISH MPZL2 PRKAR1B TRPM1 COL5A1 VSIG2 TIPE1 MT1G TUSC2 GAD1 CHTF18 CPNE4 NUSAP1 ZC3HC1 COBL CDKN3 COL17A1 TMEM170A CD14 TPX2 SLC39A11 LDAF1 ACAD11 CDC20 FLVCR2 INF2 TCERG1L PRSS27 KRTAP19-1 SELENOK CDCA8 DAPK1 IFI44L LYRM4 HIGD1A IL20RB EFNB2 ASF1A ANKRD33 PCGF2 ABHD17B SLC12A8 ZNF549 TNFRSF6B IFI44 HBQ1 DCAKD NRBP1 PDXK PPL GOLGA8A IGFL3 RAPGEF3 TRIM51 ITGA3 IL17RD TEX12 TMEM45A IGFBP6 TJP3 ISCA1 NLGN2 RHOB CLCA2 SLC37A2 LZTS1 SPTAN1 JAG1 MT1E DLGAP5 SLC16A6 PRC1 DCT KIF20B ESM1 FOXD1 RNF217 UBE2C CD99L2 RDH12 ABHD8 NIBAN1 ANXA11 HSD17B7 POLE AUH GPM6B ELOVL4 RPL39L GK NPC1 INTS3 DMC1 TJP2 MT2A AURKB FUNDC1 DTWD2 ARG1 KLK4 SHE HROB ALOX12B LGALS3 RWDD2A IRF2BPL STX16 CYP1B1 VWF VTCN1 LGALS3BP LCE1F DUOX1 MCOLN3 RASD1 MCM6 TBC1D3G POLR2L TIMP2 IFIT1 CEBPD

Column: pone.0013789.s005.xls-Sheet1-Unnamed_1
Caption: sequences of these CpG islands spots were retrieved and mapped on the human genome (**Table S3**)  List of the C/EBPδ target genes identified by ChIP on chip analysis.(0.04 MB XLS)  Click here for additional data file
Genes (73): H3C14 CDX2 ZNF384 USP50 RNF144B WT1 SYT12 HOXB3 ING4 MSRB3 CLIC4 FOXN3 ZNF721 MAFB CDH12 ARHGAP24 PDE3B H4C6 TRPV3 ZNF576 TRH TRPS1 ZNF160 HOXB4 SPEN FOXM1 PANX3 TSLP FYRD1 PDAP1 ATP6V1G2 SLU7 ZNF600 MLF1 MALT1 TRPM2 MPDZ VAMP4 ULBP2 LTBP1 PGRMC1 ACYP2 GATA3 TXNDC11 CCNA1 ADAMTS10 SCN4B CXCR4 PML FRAT1 CNTNAP5 SLC1A5 LDLR CCDC47 H2AC18 ZNF510 DYNC2I1 OMA1 DLL1 STRADA LBR GRPEL2 NF2 PLCB1 BUD31 BCOR GPD1L CTNNAL1 PTTG1 SLITRK5 ANO6 IRGQ PIGG
